Paper: PMC8274021 (part 2 of 2)
Gene lists read by software from the paper's tables and supplementary files (Rummagene). Names were converted to human gene symbols, whatever the organism studied; row order is not kept.

Column: 12876_2021_1869_MOESM2_ESM.xlsx-mRNA-Unnamed_2
Caption: molecular features across GIAD, a procedure was designed with analytic pipeline outlined in Fig. **2**  Additional file 2. Molecular characterization of TGF-beta in GIACs
Genes (2322): HDC, DST, NOS1, TNFAIP6, NREP, CXCR2, PCDH12, CCL22, SIX3, GRIK3, ZNF469, TDRP, RGS5, IGLON5, ADAMTS10, PTGIR, RIMKLB, ANXA10, ARHGAP30, CPXM1, CD84, PLXNB3, EPYC, PGM5, MDFIC, FBXO32, FCGR2B, LOXHD1, NTM, LAMC1, SLC2A12, FAT4, LILRB3, LTBP3, ZNF676, APOD, KCNE1, ITGA11, TPSB2, LRRN2, SLIT2, AGMO, BMX, USP51, MS4A1, HTR7, PTH1R, MYCT1, ZFP57, P4HA3, CCDC88A, CDH11, LY6K, FGL2, ANKRD1, KLHL38, THBD, NIBAN1, LTF, PIK3R5, ATP8A2, ITGA10, TAFA1, CHODL, CACNA1B, ALPK2, RXFP1, ADGRL4, CORIN, TMEFF2, PWWP3B, ADRA1A, WDFY4, CD36, SLFN12, OMD, IL6, PLP1, STX11, FGF11, MCEMP1, FCER1G, POMK, RGL1, STARD8, ZNF229, RASL12, SFRP1, TPBGL, GLI2, ESRRB, DLG2, KCTD12, PHLDB2, AOX1, SCIMP, ADGRD1, TM6SF1, ADGRE2, GSTM5, JCAD, TMEM255A, CCDC184, SRPX, LATS2, LIPC, SERPING1, XKR4, ANGPT1, SIGLEC8, NRXN1, RAB31, LOX, GPR68, DLGAP2, IGSF10, CLXN, ATP1A2, NCAM1, CLEC17A, INSYN2A, SHC4, USP44, NAP1L3, TFEC, KLF14, LDOC1, LAIR1, FAM184A, KCNJ9, CLEC5A, KRT17, KCNMB1, ANK2, LCN6, FN1, UCN3, C6orf15, FST, TSPAN18, ADORA1, TIMP2, CHIT1, PPEF1, LY9, MFAP2, TRAT1, CADM1, KIF1A, ZNF366, TESPA1, CRHBP, EDIL3, ENPP2, ADAMTS8, HSPB6, GAPT, PNMA3, TSPYL5, KIF17, GPC6, FCER1A, ZBED2, S100A12, F13A1, SFTPA2, EFEMP2, FMN2, IRAK3, SIRPB2, CBX6, CXCL13, SLC7A2, RELN, ADAM23, HOXC10, FCMR, CCL19, RASL11B, GLRB, HDAC9, PDGFRB, ENTPD3, PYGO1, CFAP90, MSN, ARHGEF25, CACNA1H, EN1, ZFHX4, PCDHB15, LOXL2, PLA2G5, PCOLCE, TMEM26, ANKRD44, CNTN4, PCDHGB1, TRIM9, LCP2, FAM228A, PCDHA10, PLEKHO1, GFPT2, FAP, CMKLR2, HLA-DOA, ADAM12, SHISA7, CCNA1, KERA, MYL3, TLL1, CSGALNACT1, HPCAL4, FMO2, MS4A14, F2RL2, EPHA7, BCL2A1, POPDC2, MYOCD, CPT1C, ADGRB3, RRAGD, ATRNL1, SLITRK6, SCN3B, BANK1, EYA2, GABRQ, COL18A1, FGR, JAKMIP2, TUBB6, IGFBPL1, RBMS1, C6, CCDC144A, ITGB2, CCDC85A, MAB21L1, ELMO1, HOXC8, B4GALNT1, GFRA2, SORBS1, TUBB2B, ZNF532, PCDHB4, LCA5, PDGFC, MEDAG, CDC42EP3, LUM, THEMIS2, TENM1, GLIS2, HCK, TSHZ3, SULF1, SERPINB2, CCN2, DPYSL4, SHOX2, MAP2, FLT3, SCN11A, CSMD2, FSTL5, LBH, PRR16, CDH22, LIFR, KIRREL3, CYYR1, ZYG11A, IRAG1, TNXB, CLEC1A, ZEB1, PLPP4, SRGAP2B, DOCK2, SHISA6, FAT2, SNAI2, NEGR1, DKK2, ADD2, FGF10, ZNF483, PRPH2, F5, DSE, BCL6B, KIAA1755, CALHM2, DBH, CACNA2D1, SCUBE3, IMPG2, CACNA1E, C8orf48, THSD7B, RIMBP3, ETS1, C4A, KCNQ2, FBLN1, EFEMP1, OSMR, HACD4, NECAB2, APOC1, KLF9, PTGDS, INMT, GIMAP4, WNK3, ECEL1, CD300LB, PTHLH, CNN1, FCGR2A, TRO, TMOD1, RNF180, ADAD2, PODN, SYNPR, EBF1, RSPO3, SPTA1, FAM180A, DOCK4, PCDH17, HSD17B6, RSPO1, P2RY13, CNTNAP3, BEND6, PGR, SVIL, EXTL1, HS3ST4, NOX4, CLEC10A, CORO2B, CNTNAP3B, JAM2, PTPRM, STUM, ABI3BP, STAB1, DPEP2, BEND4, FOLR2, GP5, ACOD1, NLGN2, PPP2R2B, HOXC9, ITPR1, MLLT11, WNT2, MPEG1, TNN, NRK, GSDME, CCIN, S1PR1, PTN, SLC16A2, CPQ, FRY, CDH8, ASPA, COL10A1, MAPK10, LRRK2, CRYAB, ARL4C, FAM163A, NAV1, LRRC55, CLIC2, GUCA1A, HTRA1, OR51E1, GABRP, MMP2, PHOX2B, ARHGAP31, ATP1A4, C14orf132, TFF2, TREML4, NTRK1, ANKS1B, GPX8, SUSD2, APELA, TLR1, EVI2B, C1QTNF7, CHRD, NTRK2, CMYA5, PLSCR4, VAX2, MCF2, CSF1R, GUCY1A2, CALHM5, MFAP4, ARL9, GSDMC, SYNDIG1, CAV1, CDH5, BEX4, LSP1, SHE, CD79B, CST6, THBS2, TPST1, EFS, PAPPA2, NRROS, ECRG4, CLEC4E, GRIK4, TLR5, SLC22A17, CCR4, SVEP1, BRINP2, CEP295NL, PDE1A, SYDE1, MMP13, ADAM33, KCND2, SORCS2, HAND1, CARTPT, NME8, HP, PLA1A, GPR65, P2RX7, TCEAL3, HLA-DPB1, STXBP5L, PCDHGB2, AKAP6, SYT16, DENND5A, SERPINA3, ADH1B, SCHIP1, DIRAS2, SOX5, FRMD4A, PCDHB12, LMX1A, CD5, CPXM2, SLA, PCDHA11, PARVG, CHI3L2, PRKCH, SCGN, ADAMTS6, SCN5A, ADAMTSL1, SH2D1A, CAP2, SSTR2, GPRASP1, SRGAP2C, ZIK1, SIGLEC10, ARNT2, NCF1, SV2A, GRIK2, MRAS, TMEM200B, FILIP1L, KCNE4, SMYD1, SEZ6, PRAM1, ACKR1, SLC9A9, NTN1, CNR2, MCTP1, TACR1, LDB2, NRP2, UBD, LRRC25, GPR183, CD300E, VIP, TRIM22, TAL1, GJA5, NNAT, A4GALT, NBEA, DNAJC5B, CHD5, MAP9, ANGPT4, DRC7, COLEC10, KCNH7, CHRNA3, CDON, FSTL1, F2RL3, ANKRD65, GNG11, ZKSCAN7, COL7A1, COL4A1, AMER3, CD300LG, COL6A2, ANKRD2, PCDHGB6, PALLD, MCC, SOX7, CPA3, NPTXR, CYP11A1, MARCO, SLFN5, COL24A1, NXN, ETV1, FCER2, KRT6C, DPYSL3, CNRIP1, VASH1, CDKN2B, NFAM1, VSTM4, ZFR2, STK32B, CNTN2, RAB9B, TRARG1, RNASE2, SYT15, CRMP1, MICU3, CD86, PXDNL, NIBAN3, FNDC4, CLEC6A, PLIN4, CALCRL, ENPEP, COL6A1, CDH6, CDK14, TMEM273, PRIMA1, POU2F2, CCBE1, NXPE3, SPOCK3, CCM2L, ADAMTSL3, PKD2, GDF6, CHST3, AMZ1, COL1A1, KIF3C, TNFRSF13B, PTPRN, MYO3A, PHOX2A, ARHGAP15, RORB, TRPC4, HEYL, NKX3-2, OMG, KCNK13, RASGRP3, MSC, SPTB, AFF3, KANK4, GRIN2A, NOG, GIMAP8, CD248, CD209, TUSC3, KCNN1, MAMDC2, SEMA3G, TMEM215, CLMP, LYVE1, LVRN, DRAXIN, UST, PCDHB11, CMA1, NCKAP1L, PDZRN4, CLNK, PTCHD4, SLFN11, CYP46A1, MGAT5B, RIMS4, C11orf87, PEG3, GPR27, MGAM, COL14A1, SHANK3, KCNK3, SBSN, TTC28, ADCYAP1R1, AK5, ZNF454, PTPN5, PCDHGC4, NCAM2, LGI2, CRTAC1, MAGEL2, LRRC32, LYNX1, SLC27A6, APOL3, CAMK4, IGFBP5, MXRA5, FLT4, SLC2A3, RGS7, MEF2C, FPGT-TNNI3K, TWIST2, CDK15, DNAJB5, GREM2, CLEC4A, PTPRT, PNMA6A, SLC8A1, ADAMTS12, HHIP, S100A8, SLC26A9, ADAMTS7, AASS, GFRA3, HOPX, PLN, CTSK, DLX5, HHIPL1, C1S, SH2D3C, SOX11, DEMA1, PDCD1LG2, RUNX1T1, NRG3, NXPH3, FCRL5, PCDHAC1, ANGPTL7, GPBAR1, LIX1L, GLB1L3, FCRL1, AOC3, CSGALNACT2, NPAS3, PDGFRA, MPP2, ITGB3, ADGRV1, MYOZ1, SIGLEC9, KRT6A, WDR17, GREB1L, TGFB2, COL12A1, PLXDC1, B3GAT1, PKHD1L1, UNC5A, POU3F1, RGS18, GPR155, NMUR1, PTGFR, HSD17B14, KLF17, FCAR, PCDHGA12, APBA2, PURG, SULT1C4, SPOCD1, FAM124B, LILRA2, AIF1, H2BC18, SAMSN1, DPYSL5, CIDEB, RFTN1, SCN7A, AQP1, MXRA8, TMIGD3, MATK, SCN4A, ANGPTL2, FPR2, FGF2, AJAP1, HLA-DRB5, ROR1, TAGLN3, NID2, C16orf89, MAB21L2, ZNF460, RTN1, ITIH3, PDZD2, NTRK3, LILRB4, LRRTM2, KLHL5, SNX29, TNFSF12, SYNPO2, CRTAM, ZNF677, ELAVL3, C1QTNF3, HMX2, PROK2, DACT3, ADAMTS1, NEFH, THSD7A, ADGRG3, JPH3, CAPN6, MYOC, PCDHA1, SUCNR1, WASF3, OLFML3, SDC2, SIGLEC6, ATP8B2, CHRDL2, RNF175, WNT6, A2M, GREB1, ERVFRD-1, KRT13, NTNG2, EPHA6, ISLR, CLEC4D, JAKMIP1, TENM4, LPAR4, KCNA3, CAVIN1, CACNA1G, QKI, GADL1, FOXO3B, CFL2, NFATC1, FAM171B, TUB, RBM20, SLC1A2, EGFLAM, CHRNA7, CYP8B1, KRT6B, EMILIN1, FKBP7, LRRIQ1, THBS1, DLEU7, MS4A7, ESR1, ARHGEF15, PDZRN3, CLEC12A, H2AC13, ARL10, CYP1B1, KCNQ5, LSAMP, EDA2R, MMP9, SELL, RERGL, SYNE1, PCDHGC3, GPM6A, SDK1, EYA4, HVCN1, ADGRF5, SIGLEC5, LY6H, TIE1, GPR84, SCN3A, HSD11B1, ANO5, PDZD4, KIAA1614, KANK2, EPHA4, CHI3L1, FMOD, CD14, CSDC2, CSMD1, ADGRB1, ZNF804A, DIXDC1, PCDHB10, HAS1, MFAP5, COL6A6, VASN, POPDC3, HECW2, ANKRD35, ENTHD1, DZIP1, KCNA2, GPIHBP1, CYRIA, MFGE8, SELP, SIGLEC7, CYS1, ICAM1, LTBP1, DES, BMP3, LGALS12, CYSLTR2, TRPC3, CCDC136, CEP170, PLXNC1, PPP1R3C, MEIS2, CPZ, DMD, FAM20A, CPNE8, KIF5C, NAP1L2, LPAR1, MYOZ3, GIPC3, SUSD4, DIO2, KCNH1, SYNGR1, CD300LF, SNAP25, NXPE2, SELE, NGFR, CSF3R, MYCN, TSHZ2, MAP1B, TRPS1, SLC35F3, KIF5A, THSD1, ARHGAP25, GAS1, FLRT2, EFHD1, ADAP2, VCAM1, RASSF9, PHF24, PIEZO2, BHLHE41, ATP1B2, TDRD1, GPR141, TIFAB, USHBP1, FCRLA, ZNF418, IQSEC3, SPTBN4, ST8SIA4, UNC5C, ZBTB47, C4B, PRKG1, DNAH8, MOV10L1, STAC, FLNC, EDNRA, SMIM43, TNFSF14, NCR1, SNCG, SFMBT2, CHRDL1, IBSP, RASSF8, SERPINE1, ALDH1L2, IL17RD, PNMA5, CST5, KCNT2, EGR2, LOXL4, IL10RA, MEIS1, CYP27C1, CABCOCO1, ITGAL, STAC2, CXCL6, PLA2G4C, ZNF667, LILRB5, FRRS1L, LRRC4, TNFSF13B, BDNF, PDE6B, CYTH4, ARHGAP28, NALF1, CTSG, CLIP3, DEPP1, COL3A1, RASGRP2, RTL3, UBE2E2, CD79A, NOTCH2, ABCA1, NACAD, FOXI2, BHLHE22, ADRB3, SV2B, HAVCR2, PVALB, DNAAF9, ZNF154, AMPH, UNC45B, EPHA3, CD1C, RHOJ, ITGA7, TREML1, ZDHHC15, CTNND2, DISP3, TNS1, ZNF208, JPH4, CXCL10, SGCE, GUCY1B1, ARMCX1, SIRPB1, CLEC2B, CFAP58, CD93, H1-3, PEG10, CYBRD1, LILRB1, HSPG2, THRB, ADGRE3, FNDC5, OGN, SEMA3D, RAB34, NOTCH3, HPSE2, MMP19, KLHL6, CYP7B1, SCG2, RGMA, LMCD1, TRPC6, KLF12, PCDHGA2, ARHGAP24, NPR3, CNTN1, CCL2, H4C12, COLEC12, MS4A2, PDE1B, HTRA3, H2AC7, SUSD5, PCDHA12, DLC1, CYP21A2, SLC24A3, SFTPD, TAGAP, CTHRC1, RAI14, AKT3, CRABP1, TECTA, SLC7A10, PALM2AKAP2, WWC2, TMCC2, WWTR1, HSPA12B, TBX21, COL8A2, CCR1, GLT1D1, TCL1A, MSMB, PEX5L, TRIM61, IGFL1, ARHGEF6, EVC2, UNC13A, PABPC5, C7, CD1E, PCDHGA9, RGS9, TGFB1I1, OSR1, CILP, DNER, CEND1, SGCD, LCN10, CR1, FILIP1, ENOX1, EBF3, FGF1, SLITRK2, RIMS1, NUAK1, GNAO1, NAV3, NOVA1, FBLN5, PDPN, GFRA1, SNCA, XIRP1, DCN, CRISPLD1, KCNJ10, ELK3, PEBP4, CAMK1G, RASGRP4, SYT4, PXDN, LAMP5, CD37, HS3ST3B1, B3GALT2, MYOT, SAMD4A, SLC5A7, SPEG, BICC1, S1PR3, GHR, FGF7, NLGN1, MKX, CAMK2B, HLA-DQA2, EOMES, VSTM2A, LRRN4CL, HPGDS, C5orf58, SGIP1, SLCO1C1, PTAFR, EFNB3, LEP, SIX1, SPINK6, NR3C1, DGKI, FAM20C, TASL, SASH3, SPARCL1, TYRP1, REEP2, TEK, PCYT1B, SIGLEC1, FAM110B, PLEKHD1, LAX1, TCEAL7, MMRN2, SLC26A7, HTR2A, COPZ2, OLFM3, PTCHD1, SPOCK2, GPR34, JPH2, FMO3, TNR, NGF, ITGBL1, PPP1R1A, ALDH1A3, ZNF331, OLFML2A, ELAVL4, CCDC102B, HLX, CNNM1, PTGIS, CLEC4F, CCN4, CAMP, LRFN5, GUCY1A1, TP63, A2ML1, CUX2, PHACTR1, CNGA3, IL33R, CCL11, ABCD2, PLA2G2D, LRRC4C, KCNJ8, HAND2, ZBTB20, PRND, EVL, RANBP3L, NEFM, BTBD18, CR2, PCDHGA4, CLEC4G, GPSM1, THRSP, PRKD1, AXL, HMCN1, SLAMF9, ZNF831, LGI3, FCRL3, ATP6V0A4, FLI1, DYNC2H1, CNR1, GRP, LAYN, ABCB5, RGS1, LIX1, RBMS3, CAV2, PSD, ZNF727, LIMS2, PDE3A, CPAMD8, RECK, CCL23, DDR2, RIPOR2, OSBPL6, CCR2, SCN9A, MAF, FIGN, AHNAK, LRP1B, FMNL1, P2RY4, LRRC8C, CLIC6, FNDC1, SHISA3, GABBR2, MAEL, KLHL32, TREM1, CALB2, GRIA1, TMEM35A, C1orf162, SCGB3A1, GXYLT2, GYPC, GREM1, MYO5A, ATCAY, IKZF1, RETN, MORN5, ASTN1, ACTA2, ATP6V1G2, SH3BP5, ABCC9, S100Z, RNF150, CD163, CCR7, APOBEC3A, FPR3, UNC80, DZIP1L, TNFSF11, DOK5, KCND3, CEACAM4, CD96, GYPE, FYB1, CD300C, GIMAP5, MS4A4A, SGCA, FEZ1, RSPO2, IRX3, CD80, NDN, ABCA8, TMEM151B, ZNF385D, KCNJ6, FAM124A, ZNF521, MMP1, AMPD1, PKD1L3, CCL7, RPRM, FLNA, INSYN1, TPO, PDGFD, SEZ6L, BCHE, AHNAK2, LOXL1, RASSF2, CYSLTR1, NLRP3, WNT7A, HSPB8, TMEM52B, DCHS2, TAFA5, GPR85, PDLIM3, DCLK2, SLC11A1, TM4SF19, PRG4, MNDA, C16orf54, SETBP1, WAS, ZNF354C, MYLK, KL, TLR2, PECAM1, TIAM1, EHD3, CSRNP3, GLI1, SEMA3E, PLEKHG4B, RBPMS2, STARD9, NOVA2, SYPL2, GPX3, ADCY1, IGSF6, MSANTD3-TMEFF1, PLXNA4, GALNT16, CPA4, PIK3CD, SCARF2, ADAMTSL4, KCNK2, FCGR3B, P2RX2, GJA1, RFX8, COL6A3, COL5A2, MYOM1, MOXD1, IGSF11, TSPAN11, SLC7A14, OPRL1, PIK3R6, GALNT13, MEGF10, ITGAD, SEMA6B, GBP6, FOXC2, CD4, APCDD1L, RUNX2, ZNF471, ENG, DCHS1, SIGLEC14, HTR3A, ITGAV, SLC16A7, ISM1, NECAB1, HECW1, TBX1, COL5A3, COL15A1, PYHIN1, TENM3, PRICKLE1, CTSO, IGFBP6, TMEM130, C1QA, F2R, YPEL4, BPIFB1, CRYBG3, FDCSP, PDGFRL, MDGA1, RIC3, PDE2A, SFRP2, APLNR, AVPR1A, CD226, C3AR1, SLC6A17, SRSF12, FXYD1, KRT1, ELANE, IFFO1, DPT, COL22A1, ADAMTS16, UCHL1, CDO1, PCDHGB3, CUBN, NPAS4, PIRT, GPNMB, CMTM3, SYT3, MSRB3, WSCD2, NLGN4Y, SCN2B, DCLK1, GPR174, PARP15, C3orf80, ODAM, JAM3, PCDHB16, C5orf46, ELOVL2, ADGRA2, ERG, MILR1, RTL8B, PALM, SPRR2A, RDX, DACT1, HPN, RGS4, LMO2, POU3F3, LRRC70, ITPR2, SLITRK4, CCN5, FCGR3A, MAN1C1, PENK, CDH2, SFTPB, SLC22A16, TIPE3, APBB1IP, IL16, GRIA3, PIANP, PHYHIP, PLD4, RBM44, COL4A2, SHANK1, ATP2B2, DPEP3, GASK1B, CTNNA3, TSPAN32, SLC30A3, FAM181B, ZNF843, PCDHGB7, GLYATL2, SLC24A4, XKR7, BTLA, TLR7, THPO, UBE2QL1, IL5RA, GSC, FNBP1, OLFML1, HYCC1, ATP8B4, MEOX1, ADAMTS4, CCL13, UNC5D, STMN4, TANC2, ZFP92, ADIPOQ, CD200R1, DUSP26, ARMCX2, FIBIN, LPP, FERMT3, HS3ST2, SORCS1, GPR161, CELF4, RCAN2, FERMT2, ATP10A, CDH23, GPR22, KCNA5, OLFML2B, DPYD, CCDC80, SERTM2, PREX2, EPHA5, SPSB4, RGS2, MS4A6A, MAPT, ABCA9, HRH2, ST18, ASPN, NCCRP1, BCL2, ATP6V0D2, AEBP1, CHSY3, LHFPL6, DGKB, GZMK, ZBED6, CTSL, SIGLEC11, HS3ST3A1, C11orf21, ZNF772, CFAP77, PPFIA2, GLIS3, SPRED3, CYTIP, ADA2, DKK3, IGFBP3, TMPRSS11E, FAM177B, LAPTM5, MSR1, PNMA8A, AVPR2, CLU, GDF7, GRIK5, CILP2, ANKRD55, NNMT, FAM13C, CHST1, SERPINF1, SLITRK3, JAZF1, FMO1, IL7R, MMP11, KCNB2, EHD2, ZNF365, PKNOX2, GRID1, KIF26B, DIPK2B, BASP1, GPR176, RAB39B, DIRAS1, TXLNB, CDKL5, ENTPD1, KATNAL1, ACTC1, ZDBF2, POPDC1, HEPACAM2, FRMD6, ACTBL2, NLRP12, LRRC17, SLC13A5, GDF5, VEGFC, COLGALT2, GAB3, SHISA4, KLRG1, TIMP3, EVC, CALD1, ANGPTL1, WNT9B, PLEKHO2, PCDHA6, NUDT11, DYSF, INSYN2B, THY1, GJB6, COL19A1, FAXC, PNMA8B, SSTR3, ZNF671, RBP7, KCNMA1, PTGS1, EMCN, CHGB, GNB4, ITGAX, GJC1, SRGN, CD53, TMEM47, SYT5, SNAP91, PRDM6, RIMS2, CCDC69, ISLR2, CDH19, COL6A5, KCNJ15, UNC5B, ITK, HMX3, TSKS, TCF21, ZNF135, RPH3A, FGFR1, GALNT17, PDE7B, COL8A1, SEC14L4, CRISPLD2, FGFR2, INHBA, IL6ST, EEF1A2, CXCR1, PILRA, TBX5, ITGA4, ST8SIA1, GPR162, TTC24, ELOVL4, IDO1, DPP6, FOXF1, GPRC5B, LEPR, ANKRD6, PCDHGA8, ZNF829, RGR, DPY19L2, COL1A2, GBP5, MAP1A, GLT8D2, OTOA, HTR2B, INHA, GPR31, OSCAR, SCN2A, MMP12, ADAMTS3, SEC14L6, PODNL1, NPPC, BOC, SVOP, NRP1, ANKRD33B, BMPR2, MLC1, XKR5, GIMAP1, PRRX1, PRELP, FHL1, KDR, HOXD10, ADCYAP1, ACTN2, TNFSF4, ZNF626, MAMLD1, BMPR1B, RASSF5, AMIGO2, RGS7BP, SYT6, MUSK, CHRM2, CNIH3, THBS4, TDRD10, ZNF835, PYGM, LZTS1, PALMD, MATN3, TBC1D9, MUC16, AQP9, DSEL, PTPN14, TMEM100, FOXP2, MYO1F, BGN, SYNM, MAPK4, ATP2B4, MYBPC2, ANTXR1, FBN2, NHSL2, GALNT15, KRT5, FGF14, C17orf107, RORA, CXCL12, ITIH5, HGF, CRYGN, CAVIN2, GIMAP6, SNED1, CD28, ADAMTS5, LMOD1, IGF1, ST6GAL2, CASQ1, CDKL4, PIK3CG, GEM, TRABD2B, VIM, VSIG4, ZBTB16, DCX, RERG, FCRL2, SST, ECM2, PPP1R16B, DCC, CADM3, KCNN3, CHST8, LCP1, KMO, TLR8, PRICKLE2, PLCL1, SLC35F1, MEOX2, PCDHGB4, ADHFE1, MMRN1, GPR88, GRIP2, VWF, ITGA5, MYO16, MASP1, MGARP, VCAN, SMIM10, TMEM179, FAXDC2, ARMH4, ITGAM, PTCRA, ABLIM3, SACS, NCF2, AFAP1L1, EVI2A, LURAP1, COL5A1, ABCA6, MN1, PPP1R12B, ELN, LAMA4, PBX1, RAB39A, TMTC1, MACF1, SHISA2, TMEM200C, CX3CR1, ADGRG2, TTLL7, CRLF2, OPCML, FPR1, STOM, COL25A1, DAZL, CASS4, IL1R1, SCUBE2, HAMP, COL11A1, PLA2G7, TMEM74, WNT9A, HHEX, RLBP1, TNFSF18, MRC1, P2RY14, NKAIN4, CEP85L, MXRA7, KCNB1, LRRTM4, TCEAL2, PLCXD3, ACKR5, RFTN2, LDB3, TMEM169, LRCH2, SLC18A2, BMP6, FBLN7, MGP, CPS1, TMEM45A, KIRREL2, CERCAM, KLHL4, HS3ST5, MCHR1, TRPV4, HCN4, TIGIT, LINGO4, MEIS3, FBLN2, FBXL7, SYCP2, DTNA, CD34, ASB5, DOCK8, VIPR2, CD109, CCN1, ERMN, MEX3B, CD1B, ODAD2, LRRC15, PTPRZ1, PRPH, HLA-DQB2, IHO1, SCEL, ZNF568, CCDC8, CHST11, CPE, DAAM2, EDARADD, CLEC3B, CLEC7A, PCDHGA5, C8orf88, FAM43B, METTL24, ST6GALNAC5, SCARA5, TNNT3, FLT1, PCDHB6, PLAAT1, ZCCHC24, NTNG1, HTR1B, CCL18, PCP4L1, PTGER3, LONRF2, PCDHA3, ADCY5, TMEM233, GDF10, CALCR, SEMA7A, TNC, PCDH10, ELMOD1, PPP4R4, CLSTN2, MEFV, NKX2-2, OR2I1, CAND2, POSTN, SCG3, STOX2, CD72, LY96, CADM2, BHMT2, HK3, PCDHB8, BMERB1, PI16, TNFSF8, ALOX5AP, LIN7A, ST3GAL6, IGSF21, FCN1, TGFB3, PCDHGB5, TENM2, PCDHB5, SLC1A3, CPN2, TUBA1A, PCOLCE2, DRC11, BTK, DIP2C, CYTL1, KLRD1, SLC45A1, CXCR4, PLPP7, PDE5A, TNFRSF8, ZCCHC18, INA, TPM2, GRIA4, FGD5, SYNDIG1L, ST8SIA2, BAALC, CMKLR1, PZP, FXYD6, CLIP4, BACH2, BEND5, SYNE3, CLDN11, RAB3IL1, SLFN12L, ADGRL2, AGTR1, NEFL, KCNAB1, NRG2, VEGFD, MAGEH1, GIMAP7, CCL21, CDK5R2, CD180, SPHK1, PM20D1, ARHGEF17, NALCN, IL21R, BNC2, P2RY10, BRINP3, CALY, PLXDC2, FHL5, NPTX1, APLP1, OSM, HPR, UTS2B, FNDC9, SSC5D, CASQ2, TREM2, BLK, TCF23, IL2RB, TSPAN2, LTBP2, SPART, SCARA3, PAPPA, LYLDT1, PLEK, COL11A2, TCF15, NKAPL, NRXN3, KCNIP1, SDK2, PTH2R, SPATA46, ZFPM2, TRAM1L1, CCDC3, FBN1, GASK1A, GLI3, ADARB2, ZNF750, FLG, CACNA2D3, CPEB1, FAM194C, TCF4, LY86, MYL9, RAB42, DSC3, MED12L, GPR171, PCDHGA3, NPY5R, CNKSR2, FZD4, SIX4, FOXD3, HCAR3, PLPPR4, PMP22, CSPG4, DCSTAMP, MMP14, BCAT1, MPDZ, CCL8, SYT14, ANO3, PAK3, PCDH9, TWIST1, CCDC158, CLEC14A, SLIT3, STON1, STMN2, OLFM1, RGS8, MAFB, TACR2, AARD, NLGN4X, FYN, COL4A4, PCDHB7, KRT16, P2RY12, PI15, EML1, MS4A4E, FGF5, LAMA2, MAL, MAP1LC3C, MAP6, PDE10A, RBFOX3, SIAH3, ECSCR, GCSAML, SLC17A7, GGT5, C8orf34, TKTL1, ARSI, ADCY2, CCR8, PTPRC, FGF12, PDLIM4, SPOCK1, HECTD2, HTRA4, COL2A1, ZEB2, SLC46A2, SPARC, HEG1, OR51E2, SPP1, CSF1, PPP1R18, RARB, ZSCAN23, SCN4B, COMP, SOX6, LILRA4, SMARCA1, SFRP4, SOX17, HDGFL3, VIT, PTX3, LMO3, TET1, FBXL22, C5AR1, HCAR2, NID1, ZNF385B, RTL5, PRKAR2B, MRGPRF, ADAMTS2, CCDC178, MITF, KCNMB2, CLDN5, NR4A3, ACTG2, VXN, SNTG2, HSPB7, PRRG3, MYH10, CHRNB4, CHST10, VGLL3, CXCL9, EBF2, SV2C, TDRD9, TAGLN, ACSM5, HLA-DQA1, CXCR5, TRPC1, GRM6, AR, CHN1, STC1, PCDH7, CGNL1, ADAM8, CFH, MINDY2, ARHGAP20, NSG2, C3, CD33, RUNDC3A, APOE, KCNJ5, C1R, KLK4, CD22, OLR1, TMEM119, AQP3, TICAM2, DHH, FAM229B, KCNS2, PCDHGC5, FCGR1A, NEXN, DTHD1, RCSD1, LRRC38, GATA4, PLIN1, CHRNB2, TUBB4A, FCRL6, PLCG2, FAM78A, ALPL, LBP, HCLS1, TLR6, CSF2RB, SLAMF8, CLCA2, PCSK2, CHST15, IGFL3, ANXA8, TMEM132B, NEXMIF, CLIC4, SCRG1, ANOS1, ADAMTS18, TMEM108, CLEC9A, LRAT, PABPC4L, INSRR, DYNC1I1, CNTNAP1, NPR1, TRAF3IP3, SSPN, L1CAM, GNG2, CYP19A1, C4orf50, TMOD2, TENT5B, CFAP54, WIPF1, LILRB2, SHISAL1, RFLNB, P2RY8, DOK2, IGSF9B, RAB3C, FABP4, FOXN3, SYNC, SYT11, SLC34A2, APBB1, SPI1, COL16A1, ASB2, FAM216B, SALL2, ITM2A, SPN, ZNF80, TSHR, ARK2C, CHL1, CPED1, NELL2, MYH11, FAM107A, LILRA6, FZD1, AMOTL1, HSPB2, SLC38A11, DOK6, TMEM132E, AKAP12, CCR5, IL2RA, ROR2, FAT3, GAP43, ZNF512B, H3C13, HOMER2, RAB7B, HOXD9, SLC47A1, KIRREL1, PRKCB, NAIP, TTYH2, MMP16, ART4, FAM110D, LGR5, FBN3, CYP26B1, RASGRP1, RCVRN, LILRA1, DOCK10, SLC6A1, NUDT10, DYNLT5, NLRC4, NDST3, NTMT2, ROBO1, HOXC4, STEAP4, TLR10, ANXA8L1, CLDN18, MPPED2, SAMD11, CYBB, UTRN, SCN1B, PRL

Column: 12876_2021_1869_MOESM2_ESM.xlsx-mRNA-Molecular_characterization_of_TGF-beta_low_group
Caption: molecular features across GIAD, a procedure was designed with analytic pipeline outlined in Fig. **2**  Additional file 2. Molecular characterization of TGF-beta in GIACs
Genes (66): MUC17, ALDH3A1, CTNNA3, SYT8, AADAC, CDC42EP5, GPA33, ABCG5, DAPL1, TMEM253, FCAMR, PRKCZ, DKK4, MYO1A, CNDP1, LGALS9C, MOGAT3, SHD, JUP, MKX, EIF1, SLC9A3, APOBEC1, BTNL8, GGT6, TNFRSF11A, MYB, GDPD3, PPP1R1B, TINAG, STOML3, C6orf141, TUBAL3, IL1R2, SNORC, GPT, CEL, TEX35, C3orf85, KRT15, C11orf86, KRT32, HHLA2, CYP2S1, SPAG5, NANOS3, PRAP1, ZIC2, UGT1A1, NXPE4, CITED1, AXDND1, AKR1B15, TLX1, KRT13, DEGS2, NEU4, PSORS1C2, PPP1R14D, PLA2G4F, HR, NUDT8, TMEM238L, SPDYC, KRT19, POP4

Column: 12876_2021_1869_MOESM2_ESM.xlsx-mRNA-Unnamed_7
Caption: molecular features across GIAD, a procedure was designed with analytic pipeline outlined in Fig. **2**  Additional file 2. Molecular characterization of TGF-beta in GIACs
Genes (162): UPK3B, STARD3, KRT12, MAGEC2, CALCA, WDR87, TMEM82, PGLYRP3, CA1, AQP12A, VTN, NOS2, H3C8, APOC3, PTPRO, MUC21, CPA1, FGB, IL36RN, AKR1B15, H1-5, SCGB1A1, FABP1, TMPRSS11A, MESP2, S100A7A, CTSV, SPDYC, NOX1, UGT1A7, MAGEA11, WFDC5, ZFP57, TEX35, H3C11, PAGE5, CEACAM20, H3C7, ALPI, LCN2, CREB3L3, TRIM40, GPR15LG, CLDN6, AKR1C8, CIMAP2, SAA1, SPRR3, CA4, MUC22, ACTL8, DLK1, CCL16, OTOP2, C11orf86, CASP5, SAGE1, UPK2, MYADML2, SLC16A12, PRODH2, HRG, BNIPL, MIEN1, PGLYRP4, MYH1, MAL, ST8SIA3, CSAG2, GRB7, VRTN, TEX19, PRSS1, SAA2-SAA4, H4C2, SLC28A2, LGALS2, AKAP14, APOA5, DSG1, DDN, ADH7, GRHL3, RGS13, SAA2, SACK1C, ATP12A, MMP20, BANF2, H4C13, CDHR1, S100A9, MIOX, PAGE1, SYNGR4, GSTA2, OOEP, KRT13, GPA33, SERPINB13, CRCT1, ZPBP2, DMBT1, RHOV, S100A7, TCAP, KNG1, DSC3, AQP12B, CLCA4, CNFN, PPP1R14D, UPK1A, KRTAP3-1, GLYATL2, SPMIP10, CYP2F1, SPRR2F, DEFB1, KRT4, APOH, MUC15, FOXN1, EVX1, SPX, CCL20, RHCG, FGF23, ENDOU, SLC38A4, MEIOSIN, JUP, KRT15, SPRR2A, TRIM15, KRT9, GRIK1, KRT20, ADGRF1, ANKRD33, H2AC4, TF, PGAP3, GPT, LAIR2, APOA2, TRPM1, ORM2, SAA4, GSDMB, DHRS2, SERPIND1, H2BC11, FAM133A, PHGR1, IL17C, KRT78, PRH2, FGA, H2AC16, KASH5, FOXH1

Column: 12876_2021_1869_MOESM2_ESM.xlsx-mRNA-Unnamed_8
Caption: molecular features across GIAD, a procedure was designed with analytic pipeline outlined in Fig. **2**  Additional file 2. Molecular characterization of TGF-beta in GIACs
Genes (14): AHSG, SULT2A1, NOS2, CA7, APOA2, PLA2G2F, ALPG, IL17C, TCAP, IL22, PAEP, IGDCC3, TCHH, CYP4F8

Column: 12876_2021_1869_MOESM2_ESM.xlsx-mRNA-Unnamed_9
Caption: molecular features across GIAD, a procedure was designed with analytic pipeline outlined in Fig. **2**  Additional file 2. Molecular characterization of TGF-beta in GIACs
Genes (25): NICOL1, NXF3, TRAPPC5, ESYT3, SHISAL2B, SERPINE3, NACA2, BAAT, PCSK1N, MAEL, LRRC26, GPR25, GJD3, HBA1, AKR1B15, PHGR1, TMEM160, FAM133A, MYH7B, NOXO1, PRR7, TKTL1, CYP17A1, DCT, SLC9A4

Column: 12876_2021_1869_MOESM2_ESM.xlsx-RPPA-Unnamed_2
Caption: molecular features across GIAD, a procedure was designed with analytic pipeline outlined in Fig. **2**  Additional file 2. Molecular characterization of TGF-beta in GIACs
Genes (6): SERPINE1, RICTOR, MYH11, ETS1, HSPA1A, PEA15

Column: 12876_2021_1869_MOESM2_ESM.xlsx-Mutation-Unnamed_7
Caption: molecular features across GIAD, a procedure was designed with analytic pipeline outlined in Fig. **2**  Additional file 2. Molecular characterization of TGF-beta in GIACs
Genes (18): ABCA13, FBN3, CACNA1H, PTPN13, KMT2A, CHD6, NRXN1, NBEA, RYR1, PTPRT, HYDIN, ARFGEF2, SCN5A, NPAP1, TP53, SMAD4, TECTA, PEG3
